Gene lists read by software from the paper's tables and supplementary files (Rummagene). Names were converted to human gene symbols, whatever the organism studied; row order is not kept.

Genes (723): A1CF AADAC AASS ABCA6 ABCA8 ABCB11 ABCC2 ABCD3 ABCG5 ABHD5 ACAA1 ACAD11 ACADM ACADS ACADSB ACADVL ACAT1 ACBD5 ACO1 ACOT12 ACOT4 ACOX1 ACOX2 ACP2 ACSL1 ACSL3 ACSL4 ACSL5 ACSM4 ACSS3 ADH5 ADIPOR2 ADK ADTRP AFM AFMID AFP AGMAT AGMO AGPAT2 AGT AGXT AGXT2 AHCY AHSG AIG1 AK3 AK4 AKR1A1 AKR1C2 AKR1D1 AKR7A2 ALAD ALAS1 ALB ALCAM ALDH18A1 ALDH1A1 ALDH1L1 ALDH2 ALDH3A2 ALDH4A1 ALDH5A1 ALDH6A1 ALDH7A1 ALDH8A1 ALDOB AMBP AMFR ANGPTL3 ANKH ANPEP APCS APMAP APOA1 APOA2 APOA4 APOB APOE APOH APOM AQP9 AREL1 ARFGAP3 ARG1 ARL5A ARSL ASB13 ASGR1 ASGR2 ASL ASPDH ASPSCR1 ASS1 ATF5 ATP5F1A ATP5F1C ATP5MC1 ATP5PB BACE1 BBOX1 BCKDHB BCO1 BEX1 BHMT BKGD BLTP3B BNIP3 BPHL C1orf210 C1orf53 C2 C2orf72 C3 C4A C4BPB C5 C8A C8B C8G C9 CA14 CA5A CANX CARNS1 CAT CBR4 CCDC71L CCL16 CD14 CD302 CD36 CDC34 CDH1 CDHR5 CEBPA CEBPB CEBPG CERS2 CERS4 CES3 CGNL1 CHPT1 CHRD CHST13 CIDEB CLDN1 CLDN14 CLDN4 CLPX CLU CLUH CMBL CMPK1 COBLL1 COG3 COMT COPS7A COQ8A COX7A1 CP CPB2 CPN1 CPN2 CPOX CPS1 CPT2 CRAT CREB3L3 CRLS1 CROT CRP CRYZ CSAD CTH CTSL CXXC5 CYB5A CYC1 CYP1A1 CYP27A1 CYP2E1 CYP51A1 DAB1 DAO DBI DCAF11 DCPS DCXR DDAH1 DDI2 DECR1 DGAT1 DGAT2 DHCR7 DHDH DHRS11 DHRS4 DHTKD1 DIO1 DLD DMGDH DNAJC12 DNAJC22 DNAJC3 DPP4 DPYS DSP DST DYNLL2 EAF1 EBAG9 EBPL ECHDC1 ECHDC2 ECHDC3 ECHS1 ECI2 EDEM1 EGFR EHHADH ELOVL2 ELOVL5 ELOVL6 EPHX1 EPHX2 EPS8L2 ERG28 ESRP2 ETFA ETFDH ETFRF1 ETNK2 ETNPPL EVA1A EXTL1 F10 F11 F12 F13B F2 F5 F7 F9 FADS1 FADS2 FADS6 FAH FAM20A FAM20C FASN FBP1 FDFT1 FDPS FDX1 FETUB FGA FGB FGF21 FGFR3 FGFR4 FGFRL1 FGG FGL1 FH FKBP1B FKBP4 FMO1 FMO3 FMO5 FOLR3 FOXA1 FOXA2 FOXA3 FOXRED1 FTCD FURIN FZD5 G6PC1 GALE GALK1 GAMT GAPDH GART GAS2 GATM GBA3 GBE1 GC GCAT GCDH GCHFR GCKR GCLC GGCT GGH GHITM GJB1 GLDC GLRX5 GLS2 GLUD1 GLYCTK GNE GNMT GOLIM4 GOT1 GOT2 GPD1 GPD1L GPT2 GRHPR GRINA GRTP1 GSN GSPT2 GSTA1 GSTK1 GSTO1 GSTT4 GSTZ1 GYS2 H1-0 H2AJ H2BC5 H6PD HAAO HABP2 HACD3 HACL2 HADH HADHA HADHB HAO1 HAO2 HAPLN4 HEBP1 HGD HGFAC HHLA2 HIBADH HINT1 HJV HLF HMGCS1 HNF4A HOPX HPD HPN HPRT1 HPS5 HPX HRG HSD11B1 HSD17B10 HSD17B11 HSD17B2 HSD17B4 HSD17B6 HSD3B7 HSDL2 HSP90B1 HSPA5 HSPA6 HSPA9 HSPD1 HSPE1 HYI IBTK IDH1 IDH2 IDI1 IGFALS IGFBP2 IL6R INHBC INSIG1 INSIG2 IQGAP2 ISOC1 ISYNA1 ITIH2 ITIH3 ITIH4 IVD IYD KBTBD6 KDELR2 KHK KISS1 KLKB1 KMO KNG1 KRT18 KRT8 KYNU LACTB LACTB2 LAP3 LARP1B LBP LDHD LECT2 LEPR LGR4 LIPC LMAN1 LNX2 LONP2 LPGAT1 LTC4S LYPLA1 MACROD1 MAGED1 MAL2 MAOB MAPK6 MAT1A MBL2 MBNL3 MCEE MCFD2 MCRIP2 MDH2 MED8 MET MGST1 MGST2 MLXIPL MMADHC MMUT MOCS2 MORC4 MORF4L2 MPC2 MPZL2 MRPL38 MRPS15 MRPS18B MSMO1 MSRB1 MST1 MT-CO1 MT-CO2 MT-CO3 MT-CYB MT-ND1 MT-ND3 MT-ND6 MT1A MT3 MTARC2 MTHFD1 MTR MTTP MUL1 MVD MVK MYH14 N4BP2 NADK2 NDUFA10 NDUFA6 NDUFB11 NDUFC2 NEK6 NHERF1 NIT1 NIT2 NLN NMRK1 NNMT NNT NOTUM NQO2 NR0B2 NR1I2 NR2F6 NSDHL NUDT12 NUPR1 OCIAD2 ONECUT1 OPTN OSBPL1A OSGIN1 OSTC OTC P4HB PAH PAICS PALM3 PANK1 PAQR7 PBLD PCBD1 PCCB PCK1 PCK2 PCSK6 PCSK9 PDHA1 PDHB PDIA4 PDZK1 PECR PEG10 PERP PEX3 PGLYRP2 PGRMC1 PHGDH PHYH PHYHD1 PKLR PLA2G12B PLG PLS1 PM20D2 PMM1 PNPO POLDIP2 PON1 PON3 POR POU2AF3 PPA2 PPARA PPARGC1A PPAT PPIF PPM1L PPP1R1A PPP1R3B PPP1R3C PRADC1 PRDX3 PRDX5 PROC PROX1 PSAT1 PSMB7 PSPH PTGR1 PTP4A1 PTPRF PXMP2 PYCR1 QDPR QPRT RAB17 RBKS RBP4 RCL1 RDH16 RETSAT RGN RGS16 RHOD RIDA RMDN2 RNASE4 RNF128 RNPS1 ROGDI RORA RORC RPN1 RPS2 S100A1 S100G SAR1B SARDH SC5D SCD SCP2 SDC1 SDC2 SDHC SDSL SEC16B SEC24A SEC61A1 SEC61B SELENBP1 SELENOI SELENOO SERHL2 SERPINA1 SERPINA11 SERPINA5 SERPINA6 SERPINA7 SERPINC1 SERPIND1 SERPINF1 SERPINF2 SFT2D2 SHMT1 SHMT2 SIGMAR1 SIL1 SLC10A1 SLC11A2 SLC12A4 SLC16A1 SLC16A12 SLC16A6 SLC17A4 SLC22A1 SLC22A7 SLC25A1 SLC25A13 SLC25A15 SLC25A22 SLC25A27 SLC25A4 SLC25A47 SLC26A1 SLC27A2 SLC2A2 SLC30A1 SLC35D1 SLC35G1 SLC37A4 SLC38A3 SLC38A4 SLC39A14 SLC39A5 SLC40A1 SLC41A2 SLC46A3 SLC67A1 SLC6A11 SLC6A12 SLC7A2 SLCO2B1 SMIM14 SMLR1 SNTB1 SOAT2 SOD1 SOD2 SORD SPAG8 SPATA4 SPCS1 SPCS3 SPP2 SQLE SREBF1 SSR1 SSR3 SSR4 ST6GAL1 STARD10 STARD4 STRADB SUCLG1 SUCLG2 SULT2A1 SURF4 TARS3 TAT TBX3 TCEA3 TDO2 TECTA TF TFR2 TFRC THNSL1 THOC5 THOP1 THRSP TIMELESS TIMM8A TKFC TM4SF4 TM7SF2 TMBIM6 TMED10 TMED5 TMED7 TMEM181 TMEM205 TMEM254 TMEM33 TMEM82 TMEM97 TMPRSS6 TMT1B TOM1L1 TRAM1 TSPAN13 TST TTR TTYH2 TUBA1C TUBA8 TUFM TXN2 UBXN4 UGP2 UNC13D UPB1 UPP2 UQCRC1 UQCRFS1 UQCRQ UROC1 VDAC1 VNN1 VTN VWCE XBP1 XDH YIF1A ZBTB45 ZNHIT1 ZNRF2 ZPR1 ZYG11B
Column: ADVS-11-2403095-s011.xlsb-Hep1_DEGs-Unnamed_0

Genes (740): A1CF A2M AADAC AASS ABCA6 ABCA8 ABCB11 ABCC2 ABCD3 ABCG5 ABHD5 ACAA1 ACAD11 ACADM ACADS ACADSB ACADVL ACAT1 ACBD5 ACO1 ACOT12 ACOT4 ACOX1 ACOX2 ACP2 ACSL1 ACSL3 ACSL4 ACSL5 ACSM4 ACSS3 ADH5 ADIPOR2 ADK ADTRP AFM AFMID AFP AGMAT AGMO AGPAT2 AGT AGXT AGXT2 AHCY AHSG AIG1 AK3 AK4 AKR1A1 AKR1C2 AKR1D1 AKR7A2 ALAD ALAS1 ALB ALCAM ALDH18A1 ALDH1A1 ALDH1L1 ALDH2 ALDH3A2 ALDH4A1 ALDH5A1 ALDH6A1 ALDH7A1 ALDH8A1 ALDOB AMBP AMFR ANGPTL3 ANKH ANPEP APCS APMAP APOA1 APOA2 APOA4 APOB APOE APOH APOM AQP9 AREL1 ARFGAP3 ARG1 ARL5A ARSL ASB13 ASGR1 ASGR2 ASL ASPDH ASPSCR1 ASS1 ATF5 ATP5F1A ATP5F1C ATP5MC1 ATP5PB BACE1 BBOX1 BCKDHB BCO1 BEX1 BHMT BKGD BLTP3B BNIP3 BPHL C1orf210 C1orf53 C2 C2orf72 C3 C4A C4BPB C5 C8A C8B C8G C9 CA14 CA5A CANX CARNS1 CAT CBR4 CCDC71L CCL16 CD14 CD302 CD36 CDC34 CDH1 CDHR5 CEBPA CEBPB CEBPG CERS2 CERS4 CES3 CGNL1 CHPT1 CHRD CHST13 CIDEB CLDN1 CLDN14 CLDN4 CLPX CLU CLUH CMBL CMPK1 COBLL1 COG3 COL18A1 COMT COPS7A COQ8A COX7A1 CP CPB2 CPN1 CPN2 CPOX CPS1 CPT2 CRAT CREB3L3 CRLS1 CROT CRP CRYZ CSAD CTH CTSL CTSV CXXC5 CYB5A CYC1 CYP1A1 CYP27A1 CYP2E1 CYP51A1 DAB1 DAB2 DAO DBI DCAF11 DCPS DCXR DDAH1 DDI2 DECR1 DGAT1 DGAT2 DHCR7 DHDH DHRS11 DHRS4 DHTKD1 DIO1 DLD DMGDH DNAJC12 DNAJC22 DNAJC3 DPP4 DPYS DSP DST DYNLL2 EAF1 EBAG9 EBPL ECHDC1 ECHDC2 ECHDC3 ECHS1 ECI2 EDEM1 EGFR EHHADH ELOVL2 ELOVL5 ELOVL6 EPHX1 EPHX2 EPS8L2 ERG28 ESRP2 ETFA ETFDH ETFRF1 ETNK2 ETNPPL EVA1A EXTL1 F10 F11 F12 F13B F2 F5 F7 F9 FADS1 FADS2 FADS6 FAH FAM20A FAM20C FASN FBP1 FDFT1 FDPS FDX1 FETUB FGA FGB FGF21 FGFR3 FGFR4 FGFRL1 FGG FGL1 FH FKBP1B FKBP4 FMO1 FMO3 FMO5 FN1 FOLR3 FOXA1 FOXA2 FOXA3 FOXRED1 FTCD FURIN FZD5 G6PC1 GALE GALK1 GAMT GAPDH GART GAS2 GATM GBA3 GBE1 GC GCAT GCDH GCHFR GCKR GCLC GGCT GGH GHITM GJB1 GLDC GLRX5 GLS2 GLUD1 GLYCTK GNE GNMT GOLIM4 GOT1 GOT2 GPC3 GPD1 GPD1L GPT2 GRHPR GRINA GRTP1 GSN GSPT2 GSTA1 GSTK1 GSTO1 GSTT4 GSTZ1 GYS2 H1-0 H2AJ H2BC5 H6PD HAAO HABP2 HACD3 HACL2 HADH HADHA HADHB HAO1 HAO2 HAPLN3 HAPLN4 HEBP1 HGD HGFAC HHLA2 HIBADH HINT1 HJV HLF HMGCS1 HNF4A HOPX HPD HPN HPRT1 HPS5 HPX HRG HSD11B1 HSD17B10 HSD17B11 HSD17B2 HSD17B4 HSD17B6 HSD3B7 HSDL2 HSP90B1 HSPA5 HSPA6 HSPA9 HSPD1 HSPE1 HYI IBTK IDH1 IDH2 IDI1 IGFALS IGFBP2 IL6R INHBC INSIG1 INSIG2 IQGAP2 ISOC1 ISYNA1 ITIH2 ITIH3 ITIH4 IVD IYD KBTBD6 KDELR2 KHK KISS1 KLKB1 KMO KNG1 KRT18 KRT8 KYNU LACTB LACTB2 LAP3 LARP1B LBP LDHD LECT2 LEPR LGR4 LIPC LMAN1 LNX2 LONP2 LPGAT1 LTC4S LYPLA1 MACROD1 MAGED1 MAL2 MAOB MAPK6 MAT1A MBL2 MBNL3 MCEE MCFD2 MCRIP2 MDH2 MED8 MET MGMT MGST1 MGST2 MLXIPL MMADHC MMUT MOCS2 MORC4 MORF4L2 MPC2 MPZL2 MRPL38 MRPS15 MRPS18B MSMO1 MSRB1 MST1 MT-ATP6 MT-CO1 MT-CO2 MT-CO3 MT-CYB MT-ND1 MT-ND2 MT-ND3 MT-ND4 MT-ND6 MT1A MT3 MTARC2 MTHFD1 MTR MTTP MUL1 MVD MVK MYH14 MYO1B N4BP2 NADK2 NDRG2 NDUFA10 NDUFA6 NDUFB11 NDUFC2 NECTIN3 NEK6 NHERF1 NIT1 NIT2 NLN NMRK1 NNMT NNT NOTUM NQO2 NR0B2 NR1I2 NR2F6 NSDHL NUDT12 NUPR1 OCIAD2 ONECUT1 OPTN OSBPL1A OSGIN1 OSTC OTC P4HB PAH PAICS PALM3 PANK1 PAQR7 PBLD PCBD1 PCCB PCK1 PCK2 PCSK6 PCSK9 PDHA1 PDHB PDIA4 PDZK1 PECR PEG10 PERP PEX3 PGLYRP2 PGRMC1 PHGDH PHYH PHYHD1 PKLR PLA2G12B PLG PLS1 PM20D2 PMM1 PNPO POLDIP2 PON1 PON3 POR POU2AF3 PPA2 PPARA PPARGC1A PPAT PPIF PPM1L PPP1R1A PPP1R3B PPP1R3C PRADC1 PRDX3 PRDX4 PRDX5 PROC PROX1 PSAT1 PSMB7 PSPH PTGR1 PTP4A1 PTPRF PXMP2 PYCR1 QDPR QPRT QSOX1 RAB17 RBKS RBP4 RCL1 RDH16 RETSAT RGN RGS16 RHOD RIDA RMDN2 RNASE4 RNF128 RNPS1 ROGDI RORA RORC RPN1 RPS2 S100A1 S100G SAR1B SARDH SC5D SCD SCP2 SDC1 SDC2 SDHC SDSL SEC16B SEC24A SEC61A1 SEC61B SELENBP1 SELENOI SELENOO SERHL2 SERPINA1 SERPINA11 SERPINA5 SERPINA6 SERPINA7 SERPINC1 SERPIND1 SERPINF1 SERPINF2 SERPING1 SFT2D2 SHMT1 SHMT2 SIGMAR1 SIL1 SLC10A1 SLC11A2 SLC12A4 SLC16A1 SLC16A12 SLC16A6 SLC17A4 SLC22A1 SLC22A7 SLC25A1 SLC25A13 SLC25A15 SLC25A22 SLC25A27 SLC25A4 SLC25A47 SLC26A1 SLC27A2 SLC2A2 SLC30A1 SLC35D1 SLC35G1 SLC37A4 SLC38A3 SLC38A4 SLC39A14 SLC39A5 SLC40A1 SLC41A2 SLC46A3 SLC67A1 SLC6A11 SLC6A12 SLC7A2 SLCO2B1 SMIM14 SMLR1 SNTB1 SOAT2 SOD1 SOD2 SORD SPAG8 SPATA4 SPCS1 SPCS3 SPP2 SQLE SREBF1 SSR1 SSR3 SSR4 ST6GAL1 STARD10 STARD4 STRADB SUCLG1 SUCLG2 SULT2A1 SURF4 TARS3 TAT TBX3 TCEA3 TDO2 TECTA TF TFR2 TFRC THNSL1 THOC5 THOP1 THRSP TIMELESS TIMM8A TKFC TM4SF4 TM7SF2 TMBIM6 TMED10 TMED5 TMED7 TMEM181 TMEM205 TMEM254 TMEM33 TMEM82 TMEM97 TMPRSS6 TMT1B TOM1L1 TRAM1 TSPAN13 TST TTR TTYH2 TUBA1C TUBA8 TUFM TXN2 UBXN4 UGP2 UNC13D UPB1 UPP2 UQCRC1 UQCRFS1 UQCRQ UROC1 VDAC1 VNN1 VTN VWCE XBP1 XDH YIF1A ZBTB45 ZNHIT1 ZNRF2 ZPR1 ZYG11B
Column: ADVS-11-2403095-s011.xlsb-Hep1_DEGs-gene

Genes (219): ACAA1 ACADM ACADSB ACAT1 ACSL1 ACSM4 ADH5 AFP AGMAT AGT AGXT AHSG AKR1A1 AKR1C2 AKR1D1 ALAS1 ALB ALDH1A1 ALDH2 ALDOB AMBP ANGPTL3 APOA1 APOA2 APOA4 APOE APOH APOM ARG1 ASGR1 ASGR2 ASS1 ATF5 ATP5F1A ATP5F1C ATP5IF1 ATP5MC1 ATP5MC2 ATP5MC3 ATP5ME ATP5MG ATP5MK ATP5PB ATP5PF ATP5PO BEX1 BHMT C3 C4BPB C8G CAT CCL16 CD14 CHPT1 CIDEB CLU CMPK1 COX5A COX5B COX7A1 COX7C COX8A CP CPB2 CRYZ CTH CYB5A CYP27A1 DBI DCPS DCXR DECR1 DHRS4 ECHDC1 ECHS1 ECI2 ETFA ETFDH ETFRF1 F10 F2 FAH FAM162A FBP1 FDX1 FETUB FGA FGB FGG FGL1 FKBP1B FMO1 FMO5 FTCD FTL G6PC1 GALK1 GAMT GAPDH GC GHITM GJB1 GLUD1 GNMT GPX1 GRHPR GSN GSTA1 GSTK1 GSTO1 GSTZ1 HEBP1 HIGD2A HINT1 HPD HPX HRG HSD11B1 HSD17B10 HSD17B11 HSDL2 HSPD1 HSPE1 HYI IDH1 IGFBP2 ISCU KNG1 LECT2 LTC4S MAT1A MBNL3 MCEE MDH1 MDH2 MGMT MGST1 MGST2 MGST3 MIF MPC2 MRPS15 MSRB1 MT1A MTERF3 NADK2 NDUFA2 NDUFA5 NDUFAB1 NDUFB2 NDUFB3 NDUFB4 NDUFB9 NDUFC2 NDUFS4 NQO2 NUPR1 OSTC OTC PAH PARK7 PCBD1 PCK1 PHGDH PHYH PLA2G12B PLG PRDX3 PRDX5 PROC QDPR RBP4 RGN RIDA RNASE4 ROMO1 RPL36AL RPS2 RPS27L S100A1 SCP2 SDHB SDHC SEC61B SEC61G SERP1 SERPINA1 SERPINA5 SERPINC1 SERPIND1 SERPINF1 SLC10A1 SLC25A4 SMLR1 SOD1 SORD SPAG8 SPCS1 SPP2 SSR4 ST13 SUCLG1 SULT2A1 TAT TDO2 TF TIMM8B TMT1B TST TTR TXN2 TXNDC17 UGP2 UPB1 UQCR10 UQCRQ VTN ZNHIT1 ZPR1
Column: ADVS-11-2403095-s011.xlsb-Hep2_DEGs-gene

Genes (518): ABHD11 ACAA2 ACIN1 ACSS1 ACVR2A ACYP1 ADCY6 ADNP AEBP2 AFDN AGAP3 AGO1 AGPS AGXT2 AHCYL1 AJUBA AK1 ANKFY1 ANKRD28 ANKS4B ANXA13 ANXA4 ANXA9 AP1AR APEX1 APIP APOOL ARF5 ARHGEF10L ARL3 ARRDC1 ARRDC4 ATG4D ATOSA ATP11A ATXN2 B3GNT2 B9D1 BAG3 BAG6 BAIAP2L1 BCAM BCL10 BCL2L1 BCL7A BEX4 BSDC1 BTF3L4 BTG3 C1orf116 CA2 CAMK2D CAMSAP3 CAPSL CARHSP1 CASP6 CBX3 CBX5 CCN3 CCT3 CCT8 CDC26 CDC42EP1 CDC42EP5 CDH12 CDKN1A CEP170B CFAP298 CFAP68 CFTR CHD4 CHD6 CHLSN CHMP2B CHP1 CKLF CLCF1 CLCN3 CLDN10 CLDN11 CLDN6 CLDN7 CLK1 CLU CNOT6L CNOT7 COL4A4 COL9A3 COQ9 COX11 CPD CPQ CPT1A CRIM1 CRYBG1 CRYL1 CRYM CST6 CTNNA1 CTNNB1 CTNND1 CUTA CXADR CXCL2 CXCL8 CYP39A1 CZIB DAAM1 DACH1 DAZAP1 DCDC2 DCTN2 DDR1 DDX17 DDX24 DDX51 DEF8 DEPDC1B DFFA DHRS7 DHX40 DIRAS3 DLGAP1 DNAJB11 DNAJB6 DNAJC19 DPY19L1 DPY30 DSC2 DUSP11 DUSP22 DUSP6 DZIP3 E2F5 EEF2 EEF2K EEIG2 EEPD1 EHF EIF1AX EIF1B EIF3A EIF3E EIF3M EIF4A2 EIF4B ELF3 ENHO ENPP1 ENTPD4 ENY2 EPB41L4A EPB41L4B EPB41L5 EPC1 EPCAM EREG ERGIC3 ERLIN2 ESD EZR F3 FAM110C FAM131C FAM149A FAM168B FAM81A FBXL5 FEM1C FIBIN FMC1 FNBP4 FOXP1 FSTL3 FUNDC2 FYB2 GABARAPL1 GALNT11 GCLM GFM1 GLCE GLIS3 GMNN GNAI3 GOLGB1 GPBP1 GPBP1L1 GPC4 GPRC5C GPT GRAMD1C GRB7 GSTA4 GTF2F2 GTF2I GZMM HCFC1R1 HDAC2 HDGF HECTD1 HHEX HIBCH HMGB3 HMGN3 HNF1B HNRNPA0 HNRNPH3 HNRNPM HNRNPU HOMER1 HP1BP3 HSD17B8 HSP90AB1 HSPB8 HTATIP2 ID4 IFT46 IL1RAP ILF2 IMMP1L IPO4 IRF2BP2 IRF6 ITCH ITGB8 JKAMP KCNJ16 KCNK5 KCNQ1 KIFC3 KLF10 KLF11 KLHDC10 KRCC1 KRT14 KRT7 KRT80 KRT81 LAD1 LANCL1 LGALS12 LLGL2 LMO7 LRATD2 LRP1 LRRC42 LSM5 LSM8 LSR LURAP1L MAFF MAGOH MAL MALSU1 MAP3K1 MAP3K13 MAP3K21 MAPT MARVELD2 MBNL2 MBP MCCC2 MCU MDM4 MED23 MED31 MEX3D MFSD6 MID1IP1 MIGA1 MINDY1 MITF MMD MMP7 MOB3B MPST MRPS21 MSI2 MT-ND5 MYO10 MYO5C MYO6 MYSM1 NABP2 NBR1 NCBP2 NCOR2 NDFIP2 NDUFA13 NDUFB8 NDUFS1 NDUFS5 NEK4 NFAT5 NHSL1 NHSL3 NME7 NONO NUAK2 NUCLEOLIN NUDT14 NUDT21 NUDT7 NUMA1 OCLN OLFM2 ONECUT2 ORMDL2 P2RX4 PAFAH1B3 PAIP1 PALMD PAPSS1 PAQR5 PARD6B PATJ PATZ1 PBX3 PCBP2 PCBP4 PCYT1A PDCD6 PDE9A PDGFA PDZD11 PGC PHF3 PHYHIPL PI4K2B PIGK PIGR PIM1 PKD2 PKHD1 PKP2 PLEKHA5 PLEKHA6 PLEKHA7 PLEKHB1 PLEKHG3 PLLP PLPP2 PLSCR1 PPFIA3 PPP1R14B PPP1R9A PPP2CA PPP2R3A PRDX2 PREPL PRKAA1 PRKCI PROSER2 PRPF39 PRPSAP1 PRSS8 PTOV1 PTPN21 PTPN3 PUM3 R3HDM2 RAB25 RAB4A RAC3 RANBP6 RAP2C RASSF5 RASSF8 RASSF9 RBBP8 RBM47 RCC2 RCHY1 REPIN1 RHBDF1 RHOV RIPK2 RND1 RNF144B RNF20 RPL26L1 RPL27 RPS17 RRAGA RTF1 RTKN RTRAF S100A13 SALL1 SAMD4A SBK1 SCCPDH SCGB1A1 SCOC SCTR SEMA3C SERINC2 SERPINI1 SERTAD3 SFRP5 SINHCAF SLC10A3 SLC15A2 SLC1A1 SLC20A1 SLC25A18 SLC25A3 SLC25A51 SLC2A4RG SLC31A1 SLC44A1 SLC4A2 SLC4A4 SLC52A3 SLC6A8 SLIT2 SMARCA5 SMARCC2 SMARCD1 SMDT1 SMIM8 SMS SNRPE SNRPN SNW1 SORBS2 SORT1 SOX9 SPINT1 SPP1 SRP19 SRSF10 SRSF2 SRSF6 SRXN1 SSX2IP STAU1 SUMF1 TAX1BP1 TAX1BP3 TBCA TCAF1 TEAD2 TERF2IP TES TGIF1 THOC6 TIMP3 TLR3 TM2D3 TM9SF3 TMC4 TMEM123 TMEM131 TMEM132A TMEM238 TMEM41B TMEM54 TMEM68 TMEM9 TMEM98 TNRC6B TOB2 TP53BP2 TRAF4 TRAM2 TRIP6 TSC22D2 TSC22D4 TSPAN15 TSPAN5 TSPAN6 TSTD1 TTC14 TUBA4A TUFT1 TWF1 TWSG1 TXN TXNDC9 U2AF2 UBALD2 UBE2K UNC5CL UQCRC2 USP14 USP22 USP3 UTRN VASH2 VEGFA VEPH1 VPS41 WBP1 WFDC2 WLS WSB2 WTAP WWC1 WWC2 WWTR1 XRN2 YTHDC1 ZBTB10 ZBTB22 ZBTB44 ZDHHC14 ZFAND6 ZFPM1 ZGPAT ZKSCAN1 ZMYND8 ZNF148 ZNF219 ZNF24 ZNF292 ZNF428 ZNF862
Column: ADVS-11-2403095-s011.xlsb-Cholangiocytes_DEGs-Unnamed_0

Genes (867): A1CF AADAC ABCA6 ABCC2 ABHD11 ACAA2 ACADSB ACAT1 ACBD5 ACER3 ACIN1 ACOX1 ACSS1 ACSS3 ACVR2A ACYP1 ADCY6 ADH5 ADNP AEBP2 AFDN AFM AFMID AFTPH AGAP3 AGMO AGO1 AGPAT2 AGPS AGRN AGT AHCYL1 AIG1 AJUBA AK1 AKAP7 AKAP9 ALCAM ALDH1A1 ALDOB AMBP AMFR AMOTL2 ANKFY1 ANKRD28 ANKS4B ANPEP ANXA13 ANXA4 ANXA5 ANXA9 AOPEP AP1AR APAF1 APEX1 APIP APOA1 APOOL ARF5 ARF6 ARHGAP5 ARHGEF10L ARID5B ARL3 ARRDC1 ARRDC4 ASS1 ATF3 ATG4D ATOSA ATP11A ATP1A1 ATP1B1 ATP5F1A ATP5MC2 ATP5MK ATP5PB ATP5PF ATXN2 AVPI1 B3GNT2 B9D1 BAG3 BAG6 BAIAP2L1 BBOX1 BCAM BCAT1 BCL10 BCL2L1 BCL7A BEX1 BEX3 BEX4 BHLHE40 BICC1 BIRC3 BLTP3B BMF BPHL BRI3 BSDC1 BTF3L4 BTG3 C1orf116 C1orf210 C3 C5 CA2 CADM1 CAMK2D CAMSAP3 CAPSL CARHSP1 CASP6 CAT CAV2 CBX3 CBX5 CCN1 CCN2 CCN3 CCT3 CCT8 CD9 CDC26 CDC42EP1 CDC42EP5 CDH1 CDKN1A CDNF CDV3 CEP170B CFAP298 CFAP68 CFD CFTR CHD4 CHD6 CHLSN CHMP2B CHP1 CHPT1 CISD2 CKS2 CLCN3 CLDN1 CLDN10 CLDN4 CLDN6 CLDN7 CLK1 CLU CMPK1 CNN3 CNOT6L CNOT7 CNPY2 COBLL1 COG3 COL16A1 COL4A4 COL9A3 COQ9 COX7A1 CPB2 CPD CPQ CPT1A CRIM1 CRYAB CRYBG1 CRYL1 CRYM CRYZ CST6 CTNNA1 CTNNB1 CTNND1 CTSV CUTA CXADR CXCL2 CXCL8 CXXC5 CYB5A CYP39A1 CZIB DAAM1 DACH1 DAZAP1 DBN1 DCDC2 DCTN2 DDAH1 DDAH2 DDR1 DDX17 DDX24 DDX5 DECR1 DEF8 DEPDC1B DFFA DHRS3 DHRS4 DHRS7 DHX40 DIO1 DIPK2A DIRAS3 DLGAP1 DNAJB1 DNAJB4 DNAJB6 DNAJC19 DPP4 DPY19L1 DPY30 DPYS DSC2 DSP DST DSTN DUSP1 DUSP22 DUSP6 DZIP3 E2F5 ECHDC1 EEF1A1 EEF2 EEF2K EEIG2 EEPD1 EGFR EGR1 EHF EIF1AX EIF1B EIF3A EIF3E EIF3M EIF4A2 EIF4B ELF3 ENHO ENPP1 ENTPD4 ENY2 EPB41L4A EPB41L4B EPB41L5 EPC1 EPCAM EPHX1 EPS8L2 ERBB3 EREG ERGIC3 ERLIN2 ESD ESRP2 EZR F2 F3 FADS6 FAM110C FAM131C FAM149A FAM162A FAM168B FAM81A FARP1 FBXL5 FEM1C FGFR2 FGFR3 FGFR4 FGFRL1 FGG FIBIN FLNB FMC1 FMO3 FMOD FN1 FNBP4 FOS FOSB FOXA1 FOXA2 FOXO3 FOXP1 FSTL3 FUNDC2 FURIN FYB2 FZD5 GABARAPL1 GALNT1 GAMT GATA6 GATM GC GCLC GCLM GFM1 GGH GLCE GLIS3 GMNN GNAI3 GOLGB1 GOLIM4 GOT2 GPBP1 GPBP1L1 GPC4 GPRC5C GPT GRAMD1C GRB7 GRHPR GSN GSTA4 GTF2F2 GTF2I H1-0 H3-3A H6PD HABP2 HACD3 HACL2 HAO2 HCFC1R1 HDAC2 HDGF HECTD1 HES1 HGFAC HHEX HIBCH HMGB3 HMGN1 HMGN3 HNF1B HNF4A HNRNPA0 HNRNPA1 HNRNPA2B1 HNRNPH1 HNRNPH3 HNRNPM HNRNPU HOMER1 HP1BP3 HPN HSD17B2 HSD17B6 HSD17B8 HSP90AA1 HSP90AB1 HSPA5 HSPA8 HSPB1 HSPB8 HSPD1 HSPE1 HSPH1 HTATIP2 IARS1 ID4 IDH1 IDH2 IER3 IFT46 IL1R1 IL1RAP ILF2 IMMP1L INSIG1 INSIG2 IPO4 IRF2BP2 IRF6 ISYNA1 ITCH ITGA5 ITGB8 IYD JAG1 JKAMP KBTBD6 KCNJ16 KCNK5 KCNQ1 KHSRP KIAA1217 KIFC3 KLF10 KLF11 KLF6 KLHDC10 KLHL24 KMO KNG1 KRCC1 KRT14 KRT18 KRT7 KRT8 KRT80 LAD1 LAMB1 LANCL1 LGALS1 LGR4 LIMA1 LLGL2 LMNA LMO7 LRATD2 LRRC42 LSM5 LSM8 LSR LTBP3 LURAP1L MAFF MAGOH MAL MAL2 MALSU1 MAOB MAP3K1 MAP3K13 MAP3K21 MAPK6 MAPT MARVELD2 MBNL2 MBNL3 MBP MCCC2 MCU MDK MDM4 MED23 MED31 MET MEX3D MFAP2 MFSD6 MGAT4A MGST2 MID1IP1 MIGA1 MINDY1 MITF MMD MMP7 MOB3B MPC2 MRPS21 MSI2 MT-ATP6 MT-CO1 MT-CO2 MT-CO3 MT-CYB MT-ND1 MT-ND2 MT-ND3 MT-ND4 MT-ND5 MTARC2 MTCH1 MYH14 MYO10 MYO5C MYO6 MYSM1 NABP2 NANS NBR1 NCBP2 NCOR2 NDFIP2 NDRG2 NDUFA13 NDUFB8 NDUFS1 NDUFS4 NDUFS5 NECTIN3 NEK4 NEK6 NFAT5 NFIX NFKBIA NHSL1 NHSL3 NIT2 NLN NME7 NNT NONO NOTCH2 NPM1 NPNT NR2F6 NUAK2 NUCKS1 NUCLEOLIN NUDT14 NUDT21 NUDT7 NUMA1 OCLN OLFM2 OLFML3 ONECUT1 ONECUT2 OPTN ORMDL2 OSGIN1 P2RX4 PABPN1 PAFAH1B3 PAIP1 PALM3 PALMD PAPSS1 PAQR5 PARD6B PATJ PATZ1 PBX3 PCBP2 PCBP4 PCGF3 PCK1 PCM1 PCYT1A PDCD6 PDE9A PDGFA PDGFC PDLIM1 PDZK1 PEG10 PERP PGC PGRMC1 PHF3 PHGDH PHLDA2 PHLDB2 PHYHIPL PI4K2B PIGK PIGR PIK3AP1 PIK3R1 PIM1 PKD2 PKHD1 PKP2 PLEKHA5 PLEKHA6 PLEKHA7 PLEKHB1 PLEKHG3 PLG PLP2 PLPP2 PLS1 PLSCR1 PM20D2 PMAIP1 PMEPA1 PNISR PNRC1 POLE4 PPARGC1A PPFIA3 PPM1L PPP1R14B PPP1R15A PPP1R9A PPP2CA PPP2R3A PRDX2 PREPL PRKAA1 PRKAR2B PRKCI PROC PROSER2 PROX1 PRPF39 PRPSAP1 PRSS8 PRXL2A PSAT1 PTMA PTOV1 PTP4A1 PTPN21 PTPN3 PTPRF PTPRG PTPRK PUM3 R3HDM2 RAB17 RAB25 RAB32 RAB4A RAC3 RANBP6 RAP2C RASSF5 RASSF8 RASSF9 RBBP8 RBKS RBM47 RCC2 RCHY1 RCN2 REPIN1 RHBDF1 RHOB RHOV RIDA RIPK2 RND1 RNF128 RNF144B RNF20 RNPS1 ROMO1 RPL14 RPL17-C18orf32 RPL22 RPL26L1 RPL27 RPL34 RPL7 RPS17 RRAGA RTF1 RTKN RTRAF S100A1 S100A10 S100A6 SALL1 SAMD4A SARAF SAT1 SBK1 SCAND1 SCCPDH SCGB1A1 SCOC SCTR SDC1 SDC2 SDHB SEMA3C SERINC2 SERPINA1 SERPINA6 SERPINF2 SERPING1 SERPINI1 SERTAD3 SFRP5 SFT2D2 SHTN1 SINHCAF SLC10A3 SLC15A2 SLC16A12 SLC16A7 SLC1A1 SLC20A1 SLC25A27 SLC25A3 SLC25A5 SLC25A6 SLC2A2 SLC2A4RG SLC31A1 SLC38A4 SLC39A14 SLC44A1 SLC45A4 SLC4A2 SLC4A4 SLC52A3 SLC6A8 SLIT2 SMARCA5 SMARCC2 SMARCD1 SMDT1 SMIM8 SMLR1 SMS SNRPE SNRPN SNW1 SORBS2 SORT1 SOX9 SPAG8 SPATS2L SPIN1 SPINT1 SPINT2 SPP1 SQSTM1 SRP19 SRSF10 SRSF2 SRSF3 SRSF6 SRXN1 SSX2IP ST13 ST3GAL5 ST6GAL1 STARD10 STAU1 STPG4 SUCLG2 SUMF1 SYNE2 TAX1BP1 TAX1BP3 TBCA TCAF1 TEAD1 TEAD2 TENT5C TERF2IP TES TF TFPI2 TFR2 TFRC TGIF1 THNSL1 THOC6 TIA1 TIMP3 TLR3 TM2D3 TM4SF1 TM4SF4 TM7SF2 TM9SF2 TM9SF3 TMA7 TMC4 TMED7 TMEM106B TMEM123 TMEM131 TMEM132A TMEM205 TMEM238 TMEM41B TMEM54 TMEM59 TMEM68 TMEM9 TMEM98 TNRC6B TOB2 TOM1L1 TP53BP2 TPD52 TRAF4 TRAM2 TRIB1 TRIP6 TSC22D2 TSC22D4 TSPAN13 TSPAN15 TSPAN5 TSPAN6 TST TSTD1 TTC14 TTYH2 TUBA4A TUBB2B TUFT1 TWF1 TWSG1 TXN TXNDC17 TXNDC9 U2AF2 UBALD2 UBB UBC UBXN4 UNC13D UNC5CL UPP2 UQCRC2 UQCRQ USP14 USP22 USP3 UTRN VASH2 VASN VAV3 VCAM1 VDAC1 VEGFA VEPH1 VMA22 VMP1 VPS41 VTN WBP1 WFDC2 WLS WSB2 WTAP WWC1 WWC2 WWTR1 XBP1 XRN2 YAP1 YPEL2 YTHDC1 ZBTB10 ZBTB20 ZBTB22 ZBTB44 ZDHHC14 ZFAND5 ZFAND6 ZFP36 ZFPM1 ZGPAT ZKSCAN1 ZMYND8 ZNF148 ZNF219 ZNF24 ZNF292 ZNF428 ZNF862 ZYG11B ZYX
Column: ADVS-11-2403095-s011.xlsb-Cholangiocytes_DEGs-gene

Genes (339): ABI3BP ACTN1 ADA ADAMTS2 ADAMTS5 ADAMTSL3 AEBP1 AKAP9 ALDH1A3 ALDH1L2 AMOTL2 ANKRD50 ANXA5 AOPEP AP1S2 APAF1 APPL1 ARF4 ARHGAP24 ARHGAP28 ARHGAP5 ASH1L ASPH ASPN ATM ATP8B1 B4GALT1 BEX3 BICC1 C1QTNF2 C1orf198 CAV2 CAVIN1 CAVIN3 CCDC9 CCL19 CCL21 CCN1 CCN2 CCN4 CCND2 CCNI CDC42EP3 CDC50A CDH11 CDK2AP1 CHD9 CHPF CLEC11A CLIP1 CNPY2 COL12A1 COL16A1 COL1A1 COL1A2 COL6A1 COX4I2 CPXM2 CPZ CRISPLD2 CRYAB CTSH CTTN CYBRD1 CYTH3 DAAM2 DACT1 DCN DEGS1 DHRS3 DIPK2A DNAJC10 DPT DSTN EBF1 EEF1A1 EEF1D EIF4EBP2 EML4 EMP1 ENAH EPHA3 EPHA7 EPS8 ERBB3 ERLEC1 ETV1 FAIM FAM114A1 FAM13C FAM3C FBLN1 FGF2 FILIP1 FILIP1L FKBP10 FKBP14 FKBP7 FMOD FNDC1 FNDC3B FOS FOSB FOXS1 FRMD6 FRZB FZD7 GAB1 GALK2 GEM GFRA1 GLT8D1 GPC6 GPX7 GRSF1 H2AZ2 HEYL HIF3A HNMT HSD11B1L HYCC1 IGFBP5 IGSF10 IKBIP IRS2 ISLR ITGA1 JAG1 JAK2 KAT6B KITLG KLF12 KLF9 KLHL24 LAMA4 LAMC1 LIMA1 LMNA LOX LOXL1 LPP LRPAP1 LRRC17 LTBP2 LTBP3 LYSMD3 MAMDC2 MAP1LC3A MATN2 MBNL1 MED13L MEGF9 MEIS1 MFAP2 MFAP4 MGP MLIP MMP14 MMP2 MMP23B MPDZ MRC2 MSRB3 MTSS2 MXRA8 MYC MYLK NDN NEXN NFIA NFIC NFIX NGF NKTR NOTCH2 NOTCH3 NPM1 NPNT NR2F2 NREP NSA2 NSMCE1 NT5C2 NUDT3 OGN OLFML2B P3H1 P3H3 P3H4 P4HA1 P4HA2 PALM2AKAP2 PARVA PCGF3 PCM1 PDE1A PDGFD PDGFRL PDLIM7 PGAP1 PHLDB2 PIK3R1 PKD1 PKIA PLA2G4A PLAC9 PLCB1 PLCL1 PLEKHA2 PLP2 PLS3 PLSCR4 PLXDC2 PMEPA1 POLE4 PPP3CB PRNP PSIP1 PSPC1 PTPN13 PTPRG PTPRK QRICH1 RAB34 RABAC1 RACK1 RASL11A RASL11B RBFOX2 RBPJ RCN2 RFTN2 RNASEH2C RNF19A RPL10 RPL10A RPL11 RPL14 RPL17-C18orf32 RPL21 RPL22 RPL22L1 RPL23 RPL23A RPL28 RPL29 RPL32 RPL34 RPL35A RPL36A-HNRNPH2 RPL5 RPL7 RPL7A RPS12 RPS13 RPS15 RPS15A RPS16 RPS18 RPS19 RPS20 RPS21 RPS23 RPS25 RPS27A RPS3 RPS3A RPS4X RPS5 RPS8 RPS9 RPSA RRBP1 S100A6 SASH1 SCARF2 SEC23A SEC24D SEC31A SERPINE2 SESN1 SESN3 SESTD1 SLC25A36 SMARCA1 SMC2 SNAI2 SNTB2 SOCS5 SOX6 SPARC SPIN1 SPON1 SPRY2 SRPX SRSF11 SRSF7 SSPN SSR2 STK38L STT3B SYTL2 TAGLN TCF12 TEAD1 TENM3 TGFB2 TGFB3 TGM2 THRA TIA1 TIMP1 TMED3 TMEM106B TMEM150C TMEM263 TNPO1 TOP2B TPST1 TTC3 TXNDC5 UBE2H USP47 UST VCAN VGLL3 VLDLR VSTM4 WFDC11 WSB1 YAP1 YIPF5 ZBED5 ZBTB1 ZBTB16 ZBTB20 ZFP36L2 ZNF260 ZRANB2
Column: ADVS-11-2403095-s011.xlsb-HSC_DEGs-Unnamed_0

Genes (538): ABI3BP ABLIM1 ACTA2 ACTN1 ACTN4 ADA ADAMTS1 ADAMTS12 ADAMTS2 ADAMTSL2 ADAMTSL3 ADGRA2 ADGRD1 AEBP1 AGRN AKAP9 ALCAM ALDH1A3 ALDH1L2 AMOTL2 ANKRD50 ANTXR1 ANXA5 ANXA6 AOPEP AP1S2 APAF1 APBB2 APP APPL1 ARF4 ARHGAP1 ARHGAP24 ARHGAP28 ARHGAP5 ARHGAP6 ARID5B ARPC5 ART4 ASH1L ASPH ASPN ATM ATP8B1 ATRX AXL B4GALT1 BEX3 BGN BICC1 BMPR1A BRD3 C1QTNF2 C1orf198 C5orf24 C7 CACNA2D1 CALD1 CALU CAV2 CAVIN1 CAVIN3 CCDC80 CCDC9 CCL19 CCL2 CCN1 CCN2 CCN4 CCND2 CCNI CDC42BPA CDC42EP3 CDC50A CDH11 CDK14 CDK2AP1 CHD9 CHPF CITED2 CLEC11A CLIP1 CNN3 CNPY2 COL12A1 COL14A1 COL16A1 COL1A1 COL1A2 COL3A1 COL4A2 COL4A5 COL5A1 COL5A2 COL6A1 COL6A3 COPZ2 COX4I2 CPED1 CPNE3 CPXM2 CPZ CREB3L1 CRISPLD2 CRTAP CRYAB CSRP2 CTSH CTTN CYBRD1 CYP20A1 CYP7B1 CYTH3 DAAM2 DACT1 DACT3 DCN DEPTOR DES DHRS3 DIPK2A DMD DNAJC10 DPT DSEL DSTN EBF1 ECM2 EDNRA EDNRB EEF1A1 EEF1B2 EEF1D EFEMP2 EGR1 EIF4EBP2 EML4 EMP1 EMP3 ENAH EPB41L2 EPHA3 EPHA7 EPS8 ERBB3 ERLEC1 ETV1 EVA1B FAIM FAM114A1 FAM13C FAM180A FAM3C FAP FBLN1 FBLN5 FBN1 FGF2 FGL2 FHL1 FHL2 FILIP1 FILIP1L FKBP10 FKBP14 FKBP7 FKBP9 FLNA FMOD FNDC1 FNDC3B FOLR3 FOS FOSB FOXO3 FOXS1 FRMD3 FRMD6 FRZB FSTL1 FZD7 GAB1 GADD45B GALK2 GATA6 GEM GFRA1 GLIPR2 GLT8D1 GNAI1 GPC3 GPC6 GPM6B GPX7 GPX8 GRSF1 GUCY1A1 GUCY1B1 H2AZ2 HEYL HIF3A HMGN1 HNMT HNRNPA1 HNRNPH1 HOXB2 HPGD HSD11B1L HSPB6 HTRA1 HYCC1 IGFBP4 IGFBP5 IGFBP7 IGSF10 IKBIP IRS2 ISLR ITGA1 ITGAV ITGB1 ITM2C JAG1 JAK2 KANK2 KAT6B KCNS3 KDELR3 KITLG KLF12 KLF9 KLHL24 LAMA4 LAMB1 LAMC1 LGALS1 LGALSL LHFPL6 LIMA1 LMNA LOX LOXL1 LOXL2 LPP LRPAP1 LRRC17 LRRC32 LTBP1 LTBP2 LTBP3 LTBP4 LYSMD3 MAGED1 MAMDC2 MAP1LC3A MARCKS MATN2 MBNL1 MED13L MEGF9 MEIS1 MFAP2 MFAP4 MFGE8 MFRP MGP MLIP MMP14 MMP2 MMP23B MPDZ MRC2 MSRB3 MTSS2 MXRA8 MYC MYL9 MYLK NAP1L1 NDN NEO1 NEXN NFIA NFIC NFIX NGF NGFR NID1 NID2 NKTR NOTCH2 NOTCH3 NOVA1 NPM1 NPNT NR2F2 NREP NRP1 NSA2 NSMCE1 NT5C2 NUCKS1 NUDT3 OGN OLFML2B OLFML3 P3H1 P3H3 P3H4 P4HA1 P4HA2 PAG1 PALLD PALM2AKAP2 PARVA PAWR PBX1 PCDH18 PCGF3 PCM1 PCOLCE PDE1A PDGFD PDGFRA PDGFRB PDGFRL PDLIM7 PEAR1 PGAP1 PHLDB2 PIK3R1 PKD1 PKDCC PKIA PKIG PLA2G4A PLAC9 PLCB1 PLCL1 PLEKHA2 PLOD2 PLP2 PLS3 PLSCR4 PLXDC2 PMEPA1 PNISR POLE4 POSTN PPIB PPIC PPP1R14A PPP1R21 PPP3CB PRELP PRKAR2B PRNP PSAT1 PSIP1 PSPC1 PTN PTPN13 PTPRG PTPRK PTPRS PYCR1 QRICH1 RAB34 RABAC1 RACK1 RAMP1 RASL11A RASL11B RBFOX2 RBMS3 RBPJ RCN2 RCSD1 RFTN2 RNASEH2C RND3 RNF19A ROBO1 ROCK2 RPL10 RPL10A RPL11 RPL14 RPL15 RPL17-C18orf32 RPL21 RPL22 RPL22L1 RPL23 RPL23A RPL28 RPL29 RPL3 RPL31 RPL34 RPL35 RPL35A RPL36A-HNRNPH2 RPL37 RPL5 RPL6 RPL7 RPL7A RPLP0 RPS12 RPS13 RPS15 RPS15A RPS16 RPS18 RPS19 RPS2 RPS20 RPS23 RPS25 RPS27A RPS3 RPS3A RPS4X RPS5 RPS8 RPS9 RPSA RRBP1 RSU1 S100A11 S100A6 SASH1 SCARF2 SEC23A SEC24D SEC31A SEC61B SELENOM SEMA3D SEMA6D SEPTIN11 SEPTIN7 SEPTIN8 SERPINE2 SERPINF1 SERPING1 SERPINH1 SESN1 SESN3 SESTD1 SF3B1 SFRP1 SGCE SLC25A36 SLC7A2 SMARCA1 SMC2 SNAI2 SNTB2 SOCS5 SORBS1 SOX6 SPARC SPIN1 SPON1 SPRY1 SPRY2 SPTBN1 SRPX SRSF11 SRSF7 SSPN SSR2 SSR4 STK38L STT3B SVEP1 SYNPO2 SYTL2 TAGLN TANC1 TCF12 TEAD1 TENM3 TENT5A TFPI2 TGFB2 TGFB3 TGM2 THBS1 THBS2 THRA TIA1 TIMP1 TMA7 TMED3 TMEM106B TMEM150C TMEM263 TMEM47 TMX4 TNPO1 TOP2B TPM1 TPM2 TPM4 TPST1 TTC3 TXNDC5 TXNIP UACA UBE2H USP47 UST VASN VCAN VCL VGLL3 VIM VLDLR VSTM4 WFDC1 WSB1 XBP1 YAP1 YIPF5 ZBED5 ZBTB1 ZBTB16 ZBTB20 ZEB2 ZFP36L1 ZFP36L2 ZFPM2 ZNF260 ZNF532 ZRANB2
Column: ADVS-11-2403095-s011.xlsb-HSC_DEGs-gene

Genes (413): A2M ABLIM1 ACTA2 ACTB ACTN4 ADAMTS12 ADAMTS13 ADAMTS3 ADAMTS7 ADAMTS9 ADAMTSL2 ADCY5 ADGRA2 ADGRD1 ADGRL2 ADRA2B AGPAT5 AGRN AGTR1 ANGPT2 ANGPTL6 ANKHD1 ANO1 ANTXR1 ANTXR2 ANXA6 APBB2 APP ARAP2 ARHGAP1 ARHGAP42 ARHGAP6 ARID5B ART4 ASAP1 ATP11B ATP1A1 ATRX AXL BCAP29 BGN BMP10 BMP5 BMPR1A BMPR2 BRD3 C1QTNF1 C1orf21 C2CD2 C5orf24 C7 CACNA2D1 CADM1 CALD1 CALU CAST CCDC80 CCL2 CD151 CD9 CDC42BPA CDC42EP4 CDH2 CDH7 CDK14 CDKN1C CEP170 CFL2 CHST15 CITED2 CKB CLSTN1 CNN3 CNTFR CNTN4 COL14A1 COL18A1 COL21A1 COL3A1 COL4A2 COL4A5 COL5A1 COL5A2 COL6A3 COLEC10 COLEC11 COPZ2 CPED1 CPNE3 CREB3L1 CRHR2 CRTAP CSRP2 CTDSPL CTNNA3 CTRC CTTNBP2 CXCL12 CYP20A1 CYP7B1 DACT3 DAG1 DAPK2 DBN1 DCBLD2 DDAH2 DEPTOR DES DLC1 DLK1 DMD DPYSL2 DSEL ECM2 EDNRA EDNRB EFEMP2 EFR3A EIF5B EMID1 EMP3 ENPP2 EPAS1 EPB41L2 EVA1B FAIM FAM174B FAM180A FAP FARP1 FBLN5 FBN1 FBXO21 FERMT2 FGFR1 FGFR2 FHL1 FHL2 FKBP9 FLNA FN1 FNDC3A FOXO3 FRMD3 FRZB FSTL1 GADD45B GATA6 GDF2 GFPT1 GJC1 GLIPR2 GLP2R GNA12 GNAI1 GOLGA4 GOLGA7 GPBAR1 GPC3 GPM6B GPX8 GRK5 GUCY1A1 GUCY1A2 GUCY1B1 GUSB HAND2 HAPLN3 HBB HGF HHIP HMCN1 HMGB1 HMGB2 HMGN1 HNRNPA1 HNRNPH1 HOXB2 HPGD HPSE HS3ST3B1 HSPB6 HTRA1 IARS1 IGFBP7 ILK INMT ITFG1 ITGA9 ITGAV ITGB3 ITIH5 ITM2C KANK2 KCNE4 KCNJ8 KCNS3 KDELR3 KHDRBS3 KIAA1217 LAMB1 LATS2 LGALS1 LGALSL LHFPL6 LHX2 LIFR LOXL2 LPCAT4 LRAT LRRC32 LRRFIP2 LTBP1 LTBP4 LUC7L3 MARCKS MASP1 MDK MFGE8 MFRP MGMT MGST3 MINK1 MMP11 MORF4L1 MT-ATP6 MT-ND2 MT-ND4 MYCBP2 MYL12A MYL9 MYLK MYO1B MYO1D NBEA NCK2 NDRG2 NDUFA1 NECTIN3 NEGR1 NEO1 NEURL1B NGFR NID1 NID2 NOL7 NOP10 NOVA1 NPR3 NR1H4 NRXN1 NT5E NTN1 NUCKS1 OLFML3 ORC5 P3H2 PABPN1 PAG1 PALLD PAM PAWR PBX1 PCDH18 PCDHGA4 PCOLCE PDE5A PDGFRA PDGFRB PDLIM1 PDLIM5 PEAR1 PGM5 PHLDA2 PHLDB1 PHTF2 PKDCC PKIG PLA2R1 PLIN1 PLOD2 PLTP PNISR PNKD PNN PON2 POSTN PPIB PPIC PPP1R12A PPP1R14A PPP1R21 PRDX4 PRELP PRKAR2B PRSS23 PTGES PTH1R PTN PTPA PTPRS PXDN QSOX1 RABGAP1L RAI2 RAMP1 RARRES1 RASA3 RASD1 RBM25 RBMS3 RBP1 RBPMS RCSD1 RECK RELN RGS4 RGS5 RIPOR3 RND3 ROBO1 ROBO2 ROCK2 RPL39 RRAS RRP15 RSPO3 RSU1 RXRA SAMD5 SBSPON SEC62 SELENOM SELENOW SEMA3D SEMA4D SEMA6D SEPTIN11 SEPTIN7 SEPTIN8 SEPTIN9 SERPINB6 SERPINB9 SERPING1 SERPINH1 SF3B1 SFMBT2 SFRP1 SGCE SLC12A6 SMOC1 SMOC2 SMTN SNRNP70 SNX31 SORBS1 SPATS2L SPINT2 SPON2 SPRY1 SPTBN1 SRPX ST3GAL4 ST6GAL2 STEAP4 SUMO2 SUPT20H SVEP1 SVIL SYNE2 SYNPO2 TAGLN TANC1 TBXA2R TENT5A TFPI TFPI2 THBS2 TLN1 TM9SF2 TMA7 TMBIM1 TMEFF2 TMEM47 TMEM65 TMX4 TNS2 TNS3 TOX3 TPM1 TPM2 TPM4 TRIB2 TSKU TSPAN3 UACA VAMP5 VASN VCL VEGFC VEGFD VIM VIPR1 WASF3 WDR11 WFDC1 YWHAZ ZCCHC14 ZCCHC24 ZEB2 ZFP36L1 ZFPM2 ZNF532
Column: ADVS-11-2403095-s011.xlsb-Mesenchymal_stem_cells_DEGs-Unnamed_0

Paper: PMC11321654 (part 8 of 9)
